Paper: PMC12271077
Source: Rummagene, which extracts columns of genes from supplementary tables. Genes are given as human symbols even where the study used another organism, and not in the table's order.

Column: mmc1.pdf-2-Unnamed_0
Genes (7): HGF VEGFA MEF2C GATA4 IGF1 TGFB1 IGF1R
